Paper: PMC7951059 (part 1 of 2)
Gene lists read by software from the paper's tables and supplementary files (Rummagene). Names were converted to human gene symbols, whatever the organism studied; row order is not kept.

Column: DataSheet_1.xlsx-tab6-List_of_the_50_regulons_in_the_NB1_cohort
Caption: above. Graphic representation was performed with R software. Additional data can be found in **Supplementary Tables 1–3**  Click here for additional data file
Genes (50): CEBPZ, ZBTB4, LEF1, PA2G4, HMGA1, ZBTB17, ZBTB40, PRDM2, IRF1, AHR, ZNF362, GFI1, RELB, NR3C1, PURA, TCF3, RORA, RUNX3, IKZF2, IRF9, STAT6, ZC3H8, SP140, FOXP1, HIVEP2, NFATC3, RBPJ, ZNF581, ZNF646, KIN, PHF21A, IRF3, IRF8, ZNF8, ZBTB20, FOXJ3, GTF2I, ZNF800, FOXJ2, ZBTB16, ZNF366, ZFP62, ANKZF1, SPEN, DNMT1, MXD3, PLAGL2, STAT3, ZNF512B, IKZF1

Column: DataSheet_1.xlsx-tab7-List_of_the_50_regulons_in_the_NB2_cohort
Caption: above. Graphic representation was performed with R software. Additional data can be found in **Supplementary Tables 1–3**  Click here for additional data file
Genes (50): CEBPD, AHR, NR3C1, PRDM2, JAZF1, ZNF639, MEF2D, RORA, AHDC1, ZHX2, SP100, ZFP62, MEF2C, IKZF1, IRF8, ZNF800, ZNF146, STAT3, ZNF8, SKI, IRF1, IKZF2, NFXL1, IKZF3, ERG, ZNF511, ZBTB20, ZBTB4, NFKB2, SP110, RUNX1, LIN54, TCF3, IRF9, STAT2, PURA, HIVEP2, TFAP4, ELF4, MAFK, NCOA1, ZNF362, DNMT1, IRF4, PRMT3, IRF2, HMGA1, ZBTB38, ZBTB16, STAT5A

Column: DataSheet_1.xlsx-tab9-List_of_genes_used_for_the_logistic_regression_model
Caption: above. Graphic representation was performed with R software. Additional data can be found in **Supplementary Tables 1–3**  Click here for additional data file
Genes (2165): CD55, FBXO7, APOBEC3H, LFNG, PLA2G6, APOBEC3D, RIPK3, SMPDL3B, CMTM3, NME1, TMEM102, CPLX2, MMP9, RAC1, CTSB, DOK2, MSH2, NFAT5, VTCN1, BTK, IL6, CFHR5, CRTC3, ERAP1, IFITM3, GJA1, CTLA4, EIF2AK1, ZBP1, DAPK2, FERMT3, OCRL, GBF1, GRAP2, POLB, CD40LG, ORM1, PANX1, CIMAP2, PRKCH, CCR6, MTA1, CXCR5, ILF3, DNAJA3, GPC3, SLC27A1, DLL4, GBP2, CLEC4E, LGALS9, ZAP70, RORC, TRIM11, NCK2, ANGPT2, CKLF, FLRT3, H4C1, IL20, JAM2, CASP1, MEFV, OTUD7B, EP300, PDE4D, GLI2, CLEC4A, FOS, ITGA3, ARNT, EXOSC6, IL4, RFTN1, DAPK3, ARRB1, DGKA, PSMA5, PTPRC, CTSG, MS4A6A, SELL, IL1RAPL2, KIR3DL2, MSN, MMP28, CISH, XRCC6, BAX, IKBKE, TYROBP, SYK, EFNA5, P2RY10, IL23A, HAMP, TGFB3, GNRH1, HK3, PSMD4, ADGRE3, CXCL10, LRRTM1, ICA1, PTK2B, NECTIN2, IL10RB, CASP5, ATP6V0C, TFRC, BST1, CD22, FGB, GPAM, PAX7, MAP2K7, B2M, PLD2, LAMP3, CD1E, NFKBIL1, CHST1, PRKAR1A, WNT4, SLC12A1, CDC25A, OSM, AZU1, NLRP6, PNMA1, PLCB1, NKG7, GBP6, COLEC11, MAPK3, MAP2K4, SAMHD1, IGF1, SPON2, IFI44L, HRH1, APOL3, IFI16, ACKR1, CALR, FOXP1, TMEM176A, CSF2RB, NFKBIZ, CST7, DCN, TICAM2, KLKB1, CCR4, KLRC2, LILRA1, ADORA2A, PROC, CCL8, CCL13, ULBP1, IL24, PTGDR, ABCB9, ETV3, CXCL8, TWIST1, PRKD1, C1QA, PSMD2, FGF10, CFI, CXCL11, PLA2G4C, PTPRN, SOX4, ANXA1, REG3A, IRAG2, IFNG, EIF2AK4, CCL21, TNFRSF8, SNX3, PLP2, CDC37, ISL1, C1QB, RPS27A, RENBP, STAT5A, RTN4RL2, CIB1, NCKAP1L, IL16, QPCT, TNFRSF10B, IL12RB2, NUPR1, MAP3K1, TNF, PSMC5, GPR75, FCAMR, APOL6, ASS1, ACIN1, FKBP1B, WFDC1, UBB, SPP1, FCRL2, GCNT1, APOC3, IFITM1, DCAF1, STAT2, DEFA6, UPK3A, SKIC8, IL3, ADGRE2, PPARGC1B, ITGA4, KNG1, CSF1R, PLA2G2D, CD1D, LILRB4, TNFRSF25, IL27RA, KLF10, CXCL6, JAK2, GAL3ST4, TRAF4, TIPE2, CD36, AIM2, CLDN18, PPFIBP1, RHBDD3, PSMD6, CCL24, SEPTIN8, BIRC3, FOXP3, RAB8B, GZMK, WDFY1, MACF1, CRHBP, TNFRSF14, ICAM3, PAF1, CTSC, IL12B, RAG1, CLEC4C, MAP4K1, TARBP2, GGT5, CEBPG, CD34, ALB, CCR1, HAX1, WNT7A, CD28, MEIS1, NR1H4, LIG4, PTGER4, CLIC2, NCAM1, CD276, GPNMB, DCLRE1C, AHR, CYP4F11, ERBB2, CDH12, KLF4, GNG7, CD207, PTPRG, CACNA1F, CD44, STX4, ADK, LXN, DTX1, KCNJ8, DDIT3, PRLR, GFRA4, TLR10, CR1, COCH, JUN, GRB2, TNFAIP6, CD1C, AOC3, CEBPE, HES5, TCL1A, MS4A1, FOXO3, PSMD9, LILRB2, XCL2, TJP2, P2RX5, SERPINB4, PDK1, CCL25, FCER1G, EXOSC5, PLP1, PECAM1, NLRP2, CD70, FASLG, CLOCK, ATP6V0D2, APCS, ACSL1, C5AR1, KLF6, SARM1, HDAC2, CUL4A, NLRC5, TCIRG1, FEM1A, SCAMP5, ROCK1, TMF1, SCN9A, SHMT2, PLA2G7, PLA2R1, RORA, PRKACA, IKBKG, ZNF335, BTN3A3, CD38, PSMB4, AQP9, FKBP1A, CD247, BCL10, SLC26A6, IL18BP, CD1B, MYO1G, TAP2, NR1D1, ST6GAL1, OPRM1, CASP4, POLR3A, RCAN3, DOCK2, GFRA2, CD93, CD177, PRAM1, FBXL8, NLRC3, FOXF1, USP18, PROS1, TRAF3, RFTN2, ZC3H12A, POLR3D, GNAS, UGT2B17, LPXN, GAB1, GATA1, KIR2DS4, JUNB, CEACAM3, INHBA, LAT, AXL, TCF3, TESC, NPAS1, DOCK1, PDE6C, BAG4, CACNB3, ITGB3, NUMBL, NFKB1, ITCH, NCSTN, IFNA4, PSMD8, IRAK1, EOMES, CD24, PRG2, KIRREL1, NFKB2, EPHB1, NEDD4, IL2RG, MAG, RAB7A, IL17RD, PRKCZ, MIXL1, CLU, MAGEA11, ITGB7, TREM2, MMP26, ITGB6, GAL, RUNX1, NPFF, THBS4, ATP6V0A2, PGLYRP3, IFIH1, C1S, ZBTB32, RGS1, LGMN, LIMK1, CPA3, MSH6, MASP2, PIR, H4C5, CR2, LRRC4, SDC1, GAB2, TRIM21, GNL1, FCGRT, SLAMF8, BARX2, IL17D, CXADR, APOBEC3A, CREB3, CARD9, APOA1, P2RX7, BNIP3, HYAL3, TRIM16, ABCB4, THBS1, H4C12, GREM1, LTA4H, MX2, MRE11, SOCS1, MMP25, ST6GALNAC4, RAB31, SPG21, PSME2, TNFRSF11A, TRIM25, PSTPIP1, HPX, SOCS5, ATM, APOA2, BTLA, PLVAP, FCER1A, JCHAIN, FCN3, RYR1, BCL2A1, IFI35, APOL2, ELF1, ZBTB16, RAB9A, SERPINF2, PVRIG, MAP4K2, C5, TGFB1, COL1A1, SAA2, PSMC6, CMA1, LY9, CDH17, PLEKHA1, WAS, VAV3, LIAS, SOCS6, RIPK1, IRF1, TBK1, CD7, PPP3R1, PIK3C3, ANXA4, CDK6, XBP1, ICAM1, LYN, DHX9, MICAL3, BRSK2, APOBEC3C, TMEM176B, GAS2L1, MARCHF3, VAMP8, CORO1A, SETD6, AGBL4, MKKS, MRGPRX2, HCK, ADAM10, PCBP2, TLR5, HDAC4, SYT7, PMCH, CCL18, PUM1, PF4V1, HPSE, ARPC4, PCID2, TLR2, GPR25, CCL16, STXBP6, APOD, OAS2, IFNA14, PAX1, BCL2L11, AOAH, VEGFC, CLEC7A, CAMK2B, ACVR1, S1PR3, HSP90B1, EDN2, GPX1, ARHGAP22, IFNAR2, SLC11A1, LILRA2, CHRNB2, LRRC17, ANKRD17, CTSW, H2AC8, RC3H1, MAP9, GNLY, IFT54, TLR8, PPARA, TNFRSF1A, ZP3, BDKRB1, SP140, IGSF6, MVK, TSPAN2, NOTCH2, IL2RA, CAMP, CNR2, ITGAM, DRD2, LAX1, PIAS1, ZFP36L2, AGER, CFH, ASGR1, LIFR, NLRX1, SLC2A6, YES1, FZD3, DEFA4, BECN1, CCL17, CRACR2A, ZC3H15, HSF1, WNT5B, SKP1, C4BPB, GAB3, NCK1, LAIR1, IL10, SIT1, INPP5B, IL25, EAF2, PRDX5, ITGB2, GATA3, PTGS2, PTGS1, IGBP1, NDRG1, AGTR1, BLK, CARD8, ATF2, FYB1, PSME4, IL26, DUOX1, ITGB5, GBA1, PML, GSTT1, APBB1IP, PBK, BCAR1, MAPK7, OGT, ABL1, SH3PXD2A, C3AR1, MASP1, AMBP, MAP2K3, TEC, LYST, HSPA6, NDFIP1, PAG1, TSPAN6, PSMA8, GPR65, SLIT2, PODXL, ZC3H8, H4C14, FABP4, UNC93B1, GZMA, CEBPB, ATP6AP1, PTPN11, CX3CL1, CLCN3, CTSK, LY86, ACE, PLAA, SMPD3, FAS, TXNDC17, GP1BA, FCRLB, NDST1, NGFR, ELF4, ZC3HAV1, BRD4, DPEP2, NSD2, PSMA7, KYNU, LIPA, MALT1, C3, HRAS, BTNL8, AIRE, EDAR, AHSG, COL1A2, RAB27A, CFP, FOXN1, SHARPIN, KLRF1, CD46, NF1, DUSP10, PTGES, ATP1B2, PASK, C8B, GPRC5B, C4BPA, MXD1, ERCC1, IL2RB, DHX36, PLA2G3, SRGAP2, NKAP, IL22RA2, ITGA1, CD53, BBS4, HOXA9, CD83, ATP6V0E1, RSAD2, TNFAIP3, CRTAM, CLC, CSK, NFATC3, RNF135, SRF, SLC15A3, KLRD1, TBC1D23, ITIH4, PAQR5, CREB5, XAF1, GALR1, PDPK1, PRR5, RASSF4, IL23R, IL18RAP, NCF1, RELB, PTAFR, SERPINC1, KCNA3, PPBP, CFHR1, NFE2L1, CD72, ATP6V0A1, HCLS1, CTSS, HIC1, EDA2R, CFB, THOC5, ABI1, CCL1, LPL, LYZ, KLHL6, DDIT4, TRIM34, CCR2, PPP2R3C, AKT1, SERPINB9, POLR1D, EDNRB, RPS6KA5, ADARB1, GCNT3, CEBPA, PRKACB, VAV2, MARCHF7, IRF9, KRT18, PIP5K1C, NFRKB, MSC, ZYX, OAS3, CHST7, MYD88, RABGEF1, EPHA1, GZMH, SHC1, SLC16A8, IRF8, IFNA21, BAIAP2, ARPC1A, BTN3A1, PPP3CA, IFNA5, ATRN, IL1B, PREX1, TRPM4, ADGRF5, NOD1, IKZF3, PKN1, ARHGEF2, NFE2, SNX10, IFI27, MMP14, KLRB1, SPTA1, PRELID1, CTR9, PRKCA, APOE, PDE5A, DSC1, ASGR2, RTN4R, SPNS2, CALM2, ATP6AP2, HSPD1, KRT1, BANK1, PRG3, HNRNPA0, WASL, F7, FLVCR2, ANXA2, TRAFD1, VAMP2, SLC39A10, ASH1L, IFI30, GAS6, NOX3, H4C8, ADAM9, GLI3, C1R, KLF13, L3MBTL3, DUOX2, CNOT9, PIK3R1, ABCA1, IFIT3, CXCL14, FLRT1, PAK3, H4C13, PSMD13, CD226, ETS1, C1QC, TRADD, BLNK, CDKN1A, CALCOCO2, BMP4, SNX4, SSX1, ICOS, ACHE, SBNO2, DPP4, TREM1, TYK2, CREB1, CD96, BIRC2, ITGAV, CD3E, HMHB1, DUSP3, PTPN2, AP3D1, CEMP1, CD300A, SLC7A8, ACTG1, ITGB1, APOL1, CEACAM6, PROK2, SHH, SPAG4, SPHK1, TNFSF12, ATG7, BCL2, H4C2, SELE, CD86, CARTPT, ANXA11, IL22RA1, CD8B, IL9R, RNASE2, TNFSF13B, EREG, FFAR2, PER1, PIK3IP1, GIPR, CASP3, SP100, TPD52, PPM1B, TYRO3, PTPN6, CRHR2, TEP1, BCL11B, SLAMF1, CASP10, PIK3AP1, METRNL, ICOSLG, ATP8B4, EXOSC3, TBX21, LRRTM3, DENND1B, BAD, IRF2, PDCD1LG2, UCN, ECM1, CARD14, TLR1, LRRC4C, SOS1, CBFB, CTNNBIP1, TCF7, ATG12, CIITA, IL9, CMKLR1, LRRTM4, PTPRJ, ADORA1, LSM14A, GDF2, RUNX2, ZNF683, BMP2K, A2M, HTRA1, SERINC5, PAFAH1B1, PLA1A, APOA4, HDAC9, MAPK14, LUM, CHGA, CD3D, BTRC, PSMC4, MEP1A, GPR68, CASP12, NFATC2, PAEP, TNFSF15, CCR9, GPR19, STK39, GPR15, IL7R, DDX41, TTC38, CD33, MYH9, THBD, CNTFR, XCL1, HHEX, THPO, C6, TNFSF18, ST3GAL6, CCR7, STXBP2, MX1, SEC14L1, FZD5, GLO1, FLRT2, TOP6BL, AGPAT1, KCNN4, GFRA1, GPR18, LRTM1, ATP6V0A4, WASF2, ADIPOQ, NHEJ1, PAXIP1, CRH, TRIM68, H4C11, ZNF3, FLT3, CD37, ATP6V0D1, BAK1, CD180, IL1RAP, POLR2H, VEGFD, EPO, BCR, IKBKB, HIF1A, RIGI, JAM3, CHID1, CHST2, IL13RA2, CD14, FYN, GSTP1, LRRC15, POLR3H, LGALS3, AP3B1, TAC4, HSP90AB1, PVR, TNFSF8, PTGIR, PSMD12, MR1, TBC1D10C, RASA3, AP1G1, LMO1, GFI1, STOML2, LTB4R2, ADAMTS13, CD69, AICDA, F12, OTUD7A, POLR3E, GREM2, MFNG, MAPK10, COLQ, LEF1, TICAM1, KIR3DL1, MLH1, TGFB2, STXBP3, AQP4, OPRK1, ZFPM1, LIF, MT1G, CXCL1, NMBR, UBC, AZI2, SIRPA, CSF1, FPR1, HAVCR2, RXRA, CD80, MARCHF8, IL3RA, TRIM56, NAALADL1, MAD1L1, TRIM22, HEG1, KRAS, S100A14, TACR1, NOX5, IFNK, EPX, PSMD3, CD40, PTGER2, PRNP, PSMB6, IL19, RPS19, CAMK1D, PNOC, LAT2, H4C4, ADGRG3, EFNB1, CREBBP, ITGA5, IL17B, HSPA1A, IL18, SIN3A, FCMR, RPS6KA4, PSME1, MYB, GOLPH3, IL11, ZNF175, UBA52, CD244, LRRC4B, PSMD14, CD84, NBL1, RAB11A, CCR5, UBE2J1, COLEC10, NTRK1, TRIM15, CDKN2A, LTB4R, FCGR2A, LAG3, OLR1, FERRY3, ACTR3, PSMB9, TKFC, GPR171, H4C6, RAB32, GPR183, FOXJ1, CYP26B1, SLC7A5, SULF1, RAB23, IMPDH1, DLG1, SERPING1, PHB2, VSIG4, CCL3, ACE2, PARP9, ATP6V0B, BBS2, EZR, PIK3R2, IL1A, LILRA4, ST8SIA1, ATG5, JAK1, H4C9, BFSP1, AGT, HNRNPK, CDC73, IFIT5, TRIM31, PADI2, MID1, TIRAP, PTPRO, TRIM6, FAM111A, NCF4, POLM, NOX4, CEACAM1, CHI3L1, PIK3R4, LBP, RAB34, APOBEC3F, MAPK13, IKZF1, FSHB, RALGPS2, LY96, VSIR, DCD, ZNF580, UBE2D3, DBH, BDKRB2, H4C16, SERINC3, TMIGD2, SEC61A1, MITF, RRP12, CITED1, TNIP1, SNX27, NLRC4, VEGFB, IL12RB1, TNIP2, FCRL5, MAP3K8, HDAC5, RARA, NFAM1, DHRS2, DACH1, IRAK2, PTGIS, RAG2, REPS2, ADAMDEC1, PRTN3, PUM2, PSMC1, CD5, EXOSC4, SELP, OSMR, EGR1, FSTL3, TRPV4, TGM5, PSMB7, SH2D1B, CLEC4G, NCBP3, IGLL1, POMC, CXCR6, CAV1, AVPR2, TAC1, IL5RA, NLRP10, PAK1, UVRAG, CDC42, TSC22D3, ALOX15, CD79B, RAB8A, IFIT2, PROCR, VILL, LCK, MIA3, IL15RA, SULF2, CASP8, CCDC102B, IL1R2, ID2, WNT3A, TRIB1, MMP1, CD6, SPACA3, SUPT6H, TBXA2R, PLEKHF1, FGR, ABCC9, LAMP1, MPL, ITK, PTPRCAP, CD48, MAF, DAB2IP, PSMB2, PSMD7, TNFSF11, SEMA4A, RC3H2, FGA, PTPN1, RAB11FIP1, BACH2, NFATC4, CD209, NOTCH1, HMGB2, TSC1, IL5, LTBR, BMP5, RNF168, ABCF1, C1QTNF3, HSPH1, POLR2K, PDE1B, AGPAT2, CXCL5, TGFBR2, TXK, ATF4, C1QTNF12, SOX11, CCL19, ESAM, TRIM62, IL33R, PSEN1, HFE, EPB41, PODNL1, GATA4, CHAD, RAC2, STAT6, HYAL2, NFE2L2, MADCAM1, ADAM28, RAB11B, CHI3L2, APOB, EDN3, PDGFB, SIGLEC1, GLG1, AMPD1, TRIM38, PSMC3, JAG1, P2RY13, ANKRD55, HERC5, CRK, ISG15, HDC, ZNF165, TLR7, PRDX1, HAL, TNFRSF10A, CD5L, IL11RA, MAK, SPINK5, RNF41, IL1R1, SAA1, PATZ1, RASSF2, CCND2, PRDM16, IL15, UBASH3A, CD3G, STAT1, ACP5, NR1D2, UBE2N, MICB, TAP1, CRIPTO, SKAP1, PSMD10, HOXA5, FRK, GHR, IFNGR2, GP6, S100A8, CNR1, SLC12A8, IRS2, VCAM1, BCL6, ZBTB7A, BTN2A2, TNFSF4, KCNG2, CD68, TXLNA, PARK7, TSPO, C1QBP, SCG2, IRF6, ACTR2, STEAP4, LGR4, FOSB, POLR2E, ITGA9, CRP, CD2, NCR1, IGF2, SEMA7A, UBE2D2, SFRP1, GABPA, FCN1, EPS8, IL7, THOC1, STK11, POLR2F, ANGPT1, MAPKAPK2, NR1H2, TNIP3, THY1, ZEB1, SLC3A2, MEF2C, TRIM27, TRIM26, MAPKAPK3, C8A, TNFRSF1B, SLC7A2, CD151, RASGRP1, CD19, TNFSF14, B4GALT1, LCP1, STK10, RAB38, UNG, NYX, TSHR, SERPINB7, PSMB5, ISG20, TRAF6, CAMK4, STAP1, CCL26, PDGFD, TMEM64, LYL1, NODAL, JAML, RNASEL, PTEN, JAG2, MAPK9, CALCA, BPI, PELI1, FAM124B, C1RL, CLCF1, ARPC1B, IFNA2, SRC, IRF4, CD79A, SKAP2, POU1F1, PLPP4, PARP4, CD274, ADGRG1, TNFRSF13B, SCGB1A1, RAB43, MYO1C, RAB22A, LRRC8A, FUT7, GYPE, TANK, SEC31B, S100A12, CHUK, CMTM7, MEIS2, AIF1, RICTOR, RBCK1, POLR3B, SAA4, MANEA, PRKCB, SUSD4, IL31RA, LAMP2, HOXB8, LHCGR, ADAMTS3, PYCARD, SPN, S100A13, TAPBPL, OTUB1, CMKLR2, POLR3F, PPIL2, IL17RA, EPOR, BCL3, IFITM2, EMP2, MYO10, EFNB2, RPS6KA3, PDCD6IP, ORM2, GPR17, IFNA10, SLC7A6, GZMB, TMEM131L, ULBP2, ARHGEF5, TUSC2, SIRT1, IL6R, TRPM6, MT2A, S1PR1, PF4, SERGEF, ANGPT4, XCR1, LEP, WIPF2, HSH2D, ZNF675, RRAS, OSTM1, PDE2A, PSMA4, CHRNA4, SFTPD, SLFN11, LRRFIP1, CALM3, PLCG2, GFUS, HPRT1, KLRG1, PSME3, SLC7A7, SUMO1, CTNNB1, BTN3A2, GCH1, SOX9, RPL10L, CCL11, IFNB1, ARRB2, REG3G, FCER2, ZNF324, CX3CR1, DLL1, CIDEA, RAF1, ITGA6, FLOT2, SMAD4, EIF2AK3, PTPN22, PPIA, MAN1A1, PSMD11, CXCR3, CYP27A1, NFX1, PPP3CB, RILP, BCL7A, MAPK8, CSNK2B, STAT5B, CXCL12, PLA2G4A, NFKBIA, PADI4, TNFRSF9, ELMO1, IL17F, EDARADD, FES, MAP3K13, CYP19A1, BSG, DBNL, CREB3L3, LEPR, RNF19B, SOCS2, TFEB, ATP1B3, RAB9B, CXCL3, GBP3, EXO1, INS, SERPINA3, UBQLN1, HESX1, GSDMD, TNFRSF10D, ELF3, TNFRSF13C, ITGAL, COL3A1, NCF2, NTRK2, HOXA7, ADAR, CYP1B1, ZBTB1, EFNB3, OASL, SLC46A2, PRKDC, PRMT1, IL17RC, CA2, ARFGEF2, SAMSN1, NLRP4, SEH1L, NLRP12, RAB10, CBFA2T3, TNFRSF18, POLR3GL, ABCF3, BGLAP, FZD9, BGN, TCIM, CD1A, FER, TNFRSF11B, MMP2, NCKIPSD, PLCG1, NBN, WNT1, HOXA1, MGLL, HNMT, RGS13, PLA2G2E, P2RY2, MAP3K14, ADGRE1, TLR6, FBXW11, APOBEC3G, ELMOD2, IL36R, RPL22, FARP2, CYLD, ONECUT1, TEK, PPARG, EDA, PXK, GATA2, PODXL2, RIPK2, PSMB1, FZD2, XRCC5, SEPTIN5, WNT5A, UBD, CLEC5A, APOBEC1, DOCK8, CCL4, SPIB, OLFM4, NR4A3, POLR2L, PSMD1, TPST1, IL13, DDX3X, LGALS1, CLPTM1, DENND5B, IRAK4, C8G, UMOD, RAET1E, AHCY, HMOX1, MC1R, FADD, CYBA, PSMA1, PTH, TLR4, ZNF135, TRIM8, STAR, PLA2G2F, LRRK1, IGFBP4, ZNF286A, PLCL2, PHPT1, IL22, PLA2G1B, LILRB1, TOB2, KITLG, PLEKHG3, ELMO2, RET, HRH4, FLT1, IL21, CCL5, STX7, S100A9, SNAP23, FOLR2, PSMA2, PSMC2, PLCH2, CALM1, DEFB1, CCL20, COL8A2, GRB14, LAIR2, CLEC2D, BST2, KIT, CARMIL2, HP, RASGRP3, HTR2B, CEACAM8, ITGA2, FCRL4, EPRS1, SERPINE1, ICAM2, RAB20, SOCS3, PODN, DHX58, RPL13A, CAMK2G, ZP4, NR1H3, ATP11C, RNF125, ARPC2, PRDM1, PSMA6, SCUBE1, KLRC3, LRP8, CD74, ATP6V0E2, FN1, TNFRSF21, HES1, TNFRSF12A, POSTN, ALCAM, ZFP36, DAPK1, CCL22, C7, KIR2DL4, MGAM, SATB1, NT5E, ARPC3, TREML2, EBI3, ARPC5, TYR, CCL15, STAT3, CXCR4, RAB14, JMJD6, PSMF1, KIF13B, LY6D, NUCLEOLIN, CXCL13, PIK3CB, RBPJ, PDE4B, CD47, CARD11, EDN1, DUSP2, CTSH, STX6, SMAD3, ZFP36L1, IRF7, IRAK3, IRF3, SLC16A3, PLA2G2A, CUEDC2, PRKACG, C1orf54, BATF2, IL17RE, NOX1, LY75, POLR3G, PCSK5, TNFRSF4, NFATC1, CHST4, SLC30A8, PRKCE, CRYBB1, NUP85, NPL, MAS1, MT3, CHIA, MAP2K5, ARTN, ZBTB20, EPHX2, PGLYRP4, SOCS7, PRKD2, MNDA, IL12A, ZNF442, RNASE6, PGLYRP2, EDNRA, LTBP3, SOX13, UNC13D, COLEC12, TFE3, CFD, STX12, RPS6, BMPR1B, PIK3CD, IFNA6, CCND3, ADORA2B, L1CAM, F8, VAV1, PTX3, AGTR2, IFNGR1, F2RL1, PPARD, TNFRSF10C, ESRRA, BMX, NPY5R, RAB27B, TRIM5, AOX1, FLT3LG, VAMP3, MAFB, LDB1, MAST1, H2BC1, ODAM, UBE2K, PRKCD, RIPOR2, CLEC4M, IL20RA, CCL23, HTN1, CD163, IL10RA, MARCO, SPTBN1, SNCA, MAP3K7, PIK3CG, ADCYAP1, WIPF1, PKNOX1, RNF31, ADIPOR2, TOLLIP, CSF3R, GAPDH, POLR1C, DUOXA2, CALCRL, TMEM156, VNN1, CADM1, RARRES2, MS4A3, SPI1, IL21R, REN, IL13RA1, AFAP1L2, TAL1, ERRFI1, MMP12, MAPK11, RADX, CSF2, IMPDH2, ITGA2B, GBP5, ULBP3, NOD2, DMBT1, EGR2, UBE2D1, SP3, POU2F2, TNFRSF17, CAMK2D, MEP1B, GHSR, TUBB, DEPDC5, IFNA8, DDOST, F11R, PKD2L2, CLEC10A, ADIPOR1, CCBE1, CAMK2A, FMNL1, ALOX15B, SLC7A10, SLCO5A1, CXCL2, TNFRSF19, CCR3, CCR10, KRT16, IL17RB, HSPB1, CACNB4, CUL1, GBP1, NMI, CA8, MRGPRX1, CD59, PIK3CA, SLC7A9, IL38, PSMD5, RHOH, ACTB, ERBIN, MPP1, RAB5A, SBDS, ATP1B1, EPHA2, KLF2, MPO, F2, HSP90AA1, IL33, LRRC19, DHPS, PTGER3, BMP2, MERTK, IL18R1, FCGR2B, POLR3C, SMAD1, BATF, PMAIP1, IFIT1, HYAL1, P2RX1, RNF8, PLSCR1, ANXA3, TRIM32, SERPINA1, IL1RN, VEGFA, PRKCQ, CD58, MBL2, F2R, IFI6, AZGP1, CCL7, SERPINF1, ADA, SEMA4D, BRCA1, STING1, PSMB3, COMMD7, GPR55, GPC4, SLC7A11, GHRL, SLAMF6, IL20RB, ASPN, RB1, TLR9, MAP2K6, WNT11, HGF, EFNA2, PTK2, CDA, LEO1, CD4, SCARA3, PAK2, ADRB2, CSF3, CYFIP1, EPN2, PSMB10, ITFG2, SYNCRIP, SART1, CD27, RBM15, CD160, TSPAN32, CCRL2, JAGN1, PGLYRP1, SOCS4, CXCL9, ZBTB10, UBASH3B, VNN2, PIGR, IL4R, DUSP22, GGT1, GLMN, TRAF2, ADAM8, SH2D1A, ITPKB, PRF1, STAB1, SNX6, MAPK1, FSHR, LTF, RAB1A, JAK3, CCL28, CLEC4D, IFNAR1, CHD7, ALOX5, P2RY14, SLC16A1, PHB1, IL17C, CYBB, IL27, F3, SIGIRR, NRAS, TRAT1, ZNF222, REL, IFNW1, FZD7, ZBTB46, NAIP, MAPKAP1, PBXIP1, CD8A, PARP1, CYP27B1, TLR3, CYFIP2, NLRP1, LIME1, IL2, ADRA2A, BRAF, DNAJC3, VPREB3, INPP5D, CDO1, MYC, S100A7, P2RY12, NUB1, PRCP, LILRB5, FCN2, RRP9, SPOCK2, BMP7, IL6ST, SELPLG, CCL2, BMP6, SLAMF7, CD109, RTN4RL1, SWAP70, PAWR, ADAM17, HELLS, IGFBP2, MYH2, NLRP3, SLA2, RASGRP2, BNIP3L, OGG1, GZMM, IRF5, POLR3K, HMGB1, SIRPG, IL17A, OAS1, CXCL16, NCKAP1, H4C3, KRT8, GPLD1, MS4A2, INHA, NIPSNAP3B
